Source: Rummagene, which extracts columns of genes from supplementary tables. Genes are given as human symbols even where the study used another organism, and not in the table's order.

Genes (20): ZDHHC13, ZDHHC14, ZDHHC23, ZDHHC7, ZDHHC12, ZDHHC15, ZDHHC3, ZDHHC1, ZDHHC16, ZDHHC4, ZDHHC9, ZDHHC2, ZDHHC11, ZDHHC5, ZDHHC21, ZDHHC19, ZDHHC20, ZDHHC18, ZDHHC11B, ZDHHC22
Column: cancers-15-05503.nxml--ZDHHC_Family
Caption: DHHC expression in several common cancers over the subsequent five years, as detailed in **Table 3**  Expression alterations of DHHC family members in cancers identified within the last 5 yearsZDHHC1UpregulatedZDHHC2ZDHHC3ZDHHC4ZDHHC5ZDHHC7ZDHHC9ZDHHC11ZDHHC11BZDHHC12ZDHHC13ZDHHC14ZDHHC15ZDHHC16ZDHHC18ZDHHC19ZDHHC20ZDHHC21ZDHHC22ZDHHC23

Paper: PMC10705081
